Gene lists read by software from the paper's tables and supplementary files (Rummagene). Names were converted to human gene symbols, whatever the organism studied; row order is not kept.

Genes (45): ANGPTL8, ARL4D, BHLHE40, CDKN1A, CEBPB, CHAC1, CITED2, CPEB4, CXXC5, DUSP4, GADD45A, GADD45G, GFOD1, HEXIM1, ID2, IRS2, KLF10, LDLR, LFNG, MID1IP1, MIDN, MSX1, NFIL3, NR1D1, PDK4, PIM3, PLCXD1, PLIN1, PNPLA3, PPIF, PPP1R3B, PPP1R3C, PRMT2IP, RRP1B, SBNO2, SGK1, SLC25A25, SLC2A5, SPRY4, SREBF1, SREBF2, THRSP, TMEM70, UBC, VEGFA
Column: 41467_2026_77280_MOESM3_ESM.xlsx-Suppl_Table_1-Unnamed_1

Genes (47): ANGPTL8, ARL4D, ARRDC4, BHLHE40, CDKN1A, CEBPB, CHAC1, CITED2, CPEB4, CXXC5, DEPP1, DUSP4, FASN, GADD45A, GADD45G, GFOD1, HEXIM1, HMGCR, ID2, IRF8, IRS2, KLF10, LDLR, LFNG, MID1IP1, MIDN, MSX1, NFIL3, NR1D1, PDK4, PIM3, PLCXD1, PNPLA3, PPIF, PPP1R3B, PPP1R3C, RRP1B, SBNO2, SGK1, SLC25A25, SLC2A5, SPRY4, SREBF1, THRSP, TMEM70, USP2, VEGFA
Column: 41467_2026_77280_MOESM6_ESM.xlsx-Sheet1-Supplementary_Data_4_Primer_sequences

Genes (42): ANGPTL8, ARL4D, BHLHE40, CDKN1A, CEBPB, CHAC1, CITED2, CPEB4, CXXC5, DUSP4, GADD45A, GADD45G, GFOD1, HEXIM1, ID2, IRS2, KLF10, LDLR, LFNG, MID1IP1, MIDN, MSX1, NFIL3, NR1D1, PDK4, PIM3, PLCXD1, PNPLA3, PPIF, PPP1R3B, PPP1R3C, PRMT2IP, RRP1B, SBNO2, SGK1, SLC25A25, SLC2A5, SPRY4, SREBF1, THRSP, TMEM70, VEGFA
Column: 41467_2026_77280_MOESM11_ESM.xlsx-Fig_2-Unnamed_21; 41467_2026_77280_MOESM11_ESM.xlsx-Fig_2-Unnamed_31

Genes (43): ANGPTL8, ARL4D, BHLHE40, CDKN1A, CEBPB, CHAC1, CITED2, CPEB4, CXXC5, DUSP4, GADD45A, GADD45G, GFOD1, HEXIM1, ID2, IRS2, KLF10, LDLR, LFNG, MID1IP1, MIDN, MSX1, NFIL3, NR1D1, PDK4, PIM3, PLCXD1, PNPLA3, PPIF, PPP1R3B, PPP1R3C, PRMT2IP, RRP1B, SBNO2, SGK1, SLC25A25, SLC2A5, SPRY4, SREBF1, SREBF2, THRSP, TMEM70, VEGFA
Column: 41467_2026_77280_MOESM11_ESM.xlsx-Fig_2-Unnamed_26; 41467_2026_77280_MOESM11_ESM.xlsx-Fig_2-Unnamed_39

Genes (57): ANGPTL8, ARL4D, ARRDC4, BHLHE40, CDKN1A, CEBPB, CHAC1, CITED2, CPEB4, CSF1, CXXC5, DEPP1, DUSP14, DUSP4, FADS1, GADD45A, GADD45G, GFOD1, HES1, HEXIM1, HILPDA, HK2, ID2, IRF8, IRS2, KLF10, LDLR, LFNG, MID1IP1, MIDN, MSX1, NFIL3, NR1D1, PDK4, PIM3, PLAU, PLCXD1, PLIN1, PNPLA3, PPIF, PPP1R3B, PPP1R3C, PRMT2IP, RRP1B, SBNO2, SGK1, SLC25A25, SLC2A5, SPRY4, SREBF1, SREBF2, SSTR2, THRSP, TMEM70, TNFRSF11B, VEGFA, ZFP36L2
Column: 41467_2026_77280_MOESM11_ESM.xlsx-Fig_3-Unnamed_1

Genes (43): ANGPTL8, ARL4D, BHLHE40, CDKN1A, CEBPB, CHAC1, CITED2, CPEB4, CXXC5, DEPP1, DUSP4, GADD45A, GADD45G, GFOD1, HEXIM1, ID2, IRS2, KLF10, LDLR, LFNG, MID1IP1, MIDN, MSX1, NFIL3, NR1D1, PDK4, PIM3, PLCXD1, PNPLA3, PPIF, PPP1R3B, PPP1R3C, PRMT2IP, RRP1B, SBNO2, SGK1, SLC25A25, SLC2A5, SPRY4, SREBF1, THRSP, TMEM70, VEGFA
Column: 41467_2026_77280_MOESM11_ESM.xlsx-Fig_3-Unnamed_12

Genes (9): AGPAT4, AGPAT5, GPAT4, IMPA2, MTMR6, PIK3CB, PIKFYVE, PIP5K1A, PLD1
Column: 41467_2026_77280_MOESM11_ESM.xlsx-Fig_5-Unnamed_2

Genes (14): PLCB1, PLCB2, PLCB3, PLCB4, PLCD1, PLCD3, PLCD4, PLCE1, PLCG1, PLCG2, PLCL1, PLCL2, PLCXD1, PLCXD3
Column: 41467_2026_77280_MOESM11_ESM.xlsx-Fig_S5-Unnamed_1

Genes (6): PLCB3, PLCD1, PLCD3, PLCD4, PLCG1, PLCXD1
Column: 41467_2026_77280_MOESM11_ESM.xlsx-Fig_S5-Unnamed_7

Paper: PMC13542105
